Gene lists read by software from the paper's tables and supplementary files (Rummagene). Names were converted to human gene symbols, whatever the organism studied; row order is not kept.

Genes (6): COPRS, MRPL52, HAUS6, MLPH, MSMB, TNS3
Column: v319.xml-Table_2-Nearest_gene

Paper: PMC10990789
